Paper: PMC4928265
Source: Rummagene, which extracts columns of genes from supplementary tables. Genes are given as human symbols even where the study used another organism, and not in the table's order.

Column: 13062_2016_129_MOESM4_ESM.docx-0-Name
Genes (9): DOT1L, KMT2A, KMT2C, KMT2E, KMT5B, NSD1, PRDM10, PRDM8, SETD5

Column: 13062_2016_129_MOESM3_ESM.docx-0-Name
Genes (6): BRCA1, DOT1L, KMT2A, KMT5B, NSD1, PRDM2
